Gene lists read by software from the paper's tables and supplementary files (Rummagene). Names were converted to human gene symbols, whatever the organism studied; row order is not kept.

Genes (11): XDH PLIN3 ACLY LATS1 LIPE SLC27A6 GPAM CD36 GAPDH ELOVL6 PPARG
Column: genes-14-01224.pdf-2-Items

Paper: PMC10298674
